Paper: PMC12714162
Source: Rummagene, which extracts columns of genes from supplementary tables. Genes are given as human symbols even where the study used another organism, and not in the table's order.

Column: HUMU-2025-2991452-s004.docx-0-DDX23
Genes (24): CWC27, SF3B1, ZRSR2, SF3B4, EFTUD2, SF3B3, SFMBT2, PRPF4, SF3A1, PRPF3, PUF60, TXNL4A, SF3B2, PRPF31, SNRPB, HNRNPR, SF3A3, SF1, PRPF6, SNRPE, SFMBT1, SNRNP200, PRPF8, EIF4A3

Column: HUMU-2025-2991452-s008.docx-0-Acronym
Genes (541): ARHGAP31, EPS15, SMC1A, CLPTM1, FANCL, HOXA2, MSX1, APEX1, EBP, MT1A, EVC2, STIL, APOC2, DHCR24, CRABP1, ETV5, MTR, MTHFR, SOX2, GSTP1, NEK1, ESRRB, TGFBR3, PIPOX, NAT1, ZIC2, ACBD5, NRXN2, TBX10, CHRNA4, RPS17, DLX1, BARX2, SNX3, SHMT1, VAX1, ESR2, RBPJ, CBS, USP9X, XRCC1, PAX8, ACTN1, NEDD4L, APOE, MMP13, FGF10, IFT172, LEFTY2, AMER1, TWIST1, WNT5A, ARCN1, STXBP1, RPL5, MARK4, GMNN, CSPP1, DYNC2LI1, KRT18, FOXN3, UGT1A7, C2CD3, DHODH, AHCY, XYLT1, KANSL1, SOX1, PDGFC, MAP3K7, CYP3A7, CYP1A1, LDLR, PTCH1, TBX22, PIGL, FGF8, SMOC1, PON1, RET, BHMT, FGF1, PTCH2, SULT1A1, CEACAM19, CHST14, FOXN1, FGFR2, STAMBP, DSP, SALL2, TTC21B, TGFBR2, SUMO1, DHFR, EGFR, COL9A2, PLEKHA5, MTHFS, LCAT, CETP, PIGN, GNMT, GSTA4, HIC1, NAXE, MAT2A, DLX2, RECQL4, ZMPSTE24, BMPR2, FBXO11, RYR1, EVC, MTRR, SALL4, ALG9, SPTLC1, ARNT, KREMEN1, TCF21, WNT7B, EIF4A3, FGF9, PIK3R2, SHMT2, PDGFRA, MMP14, EDNRA, LMNA, CKAP2L, RFC1, NIPBL, B3GAT3, GRIP1, BUB1B, TBX1, HOXA7, SEC23A, GNB1, SMAD3, APOA5, IFT140, FGFR4, IFNK, PAX9, SNAI1, FTCD, SAR1A, ADH5, OSR2, NR3C1, ASXL1, EPHX1, ADH1B, MSC, NKX2-5, HOXB6, TNFRSF10B, PCBD2, FBXW4, MKX, WASHC5, GSTT1, THRB, B3GALT6, TFAP2A, SMAD4, GRHL3, FGF12, CYP2E1, SOX5, HYAL1, PRRX1, DNMT3B, PKP1, JAG1, TP63, COLEC11, PGAP2, DYNC2H1, TGFB1, ZSWIM6, GAD1, GJB2, DLL4, BMPR1A, FGF4, ACTG1, NBN, FTO, MED12, SPP1, NOTCH1, POLR1C, FOXP2, PEX7, KAT6B, ADH1C, NECTIN1, POMT1, PIEZO2, ERCC4, COL9A3, FGFR1, TGFB3, AIP, BMP2, ROR1, SC5D, EFTUD2, OGG1, RSPO2, RAI1, TGFB2, STRA6, TNNT3, FZD8, APOA1, EPHB3, SPECC1L, BARX1, MTHFD1, TGFBR1, PIGA, FGF7, RPS26, STX18, MEIS2, CDC45, WNT4, IFT52, EYA1, ESR1, BMPR1B, FGFBP1, ESRP2, SPRY2, EPHB2, TGDS, GYPE, SOX9, NSD2, SET, TCTN3, EGF, CCR1, LIPC, SCARF2, RPL11, DMGDH, EFNB1, ALX3, SIX5, CTCF, PQBP1, PRDM16, FAM20C, CCR6, FGF2, SLC26A2, SF3B4, IFT122, DVL3, PTDSS1, PITX2, TUBB, FLNB, FST, RPS28, MASP1, SIX3, PGM1, MEOX1, FZD4, BMP6, CTNND1, L1CAM, TWIST2, CRELD1, SLC7A11, ADAM17, POMT2, BMP4, CDKN1C, BCL3, CASK, ZIC3, DKK1, PTEN, BCOR, ABCB1, SCD5, ALX4, TXNL4A, HYLS1, MAPRE2, CTNNB1, KIAA0586, HAND2, MBTPS2, ITGB3, KAT6A, KRT14, RYK, EGR3, FOXC2, UFD1, OFD1, TFAP2B, CCT3, SNRPB, SALL3, SMAD2, FOXH1, GLI3, DDX3X, KIF22, RBM10, SATB2, TELO2, ALDH1A1, FZD10, KMT2D, F13A1, GSTM3, SON, APOB, KDM1A, COLEC10, NECTIN2, YAP1, PHGDH, AMT, DHCR7, GDF1, ALX1, XRCC3, CASR, DLX5, KCNJ2, EPG5, SALL1, MMP2, JAG2, TBX4, TBX15, CHRNG, RARB, LHX8, ATR, ARNT2, FRAS1, PAFAH1B1, SMG9, CKM, GLI2, DYNLT2B, BHMT2, CDX4, GABRB3, CC2D2A, FZD7, LMX1B, ROR2, EDN1, TRAPPC9, PLCB4, GABBR2, LEF1, GJA1, CYP1A2, ARHGAP35, MID1, FOLH1, METTL23, TCOF1, HIF1A, LIMK1, MAT2B, PHF8, EMX2, ATIC, INHBB, PITX1, CDH2, FAM111A, GAD2, CHSY1, ARVCF, NSDHL, SHH, FOLR1, PIGV, IFT81, BAMBI, TULP3, INTU, ALDH1L1, WDR19, POLR1A, KIF7, KDM6A, MED13L, CANT1, FSCN1, UBB, C1QTNF3, FGD1, DLX4, COL11A2, NQO1, RARG, ZNF189, DLX3, PAX3, TRPS1, FGFR3, FOXE1, ARX, DVL1, CILK1, ADH4, KLHL4, NAT2, PRRX2, CYP1B1, POLR1D, MECOM, BMP10, COL11A1, MSX2, COL9A1, ARHGAP29, PSAT1, IKBKE, TYMS, MMEL1, CFC1, SPAM1, SMAD1, CDH1, WDR35, CHUK, PLEKHA7, TIMP2, NKX2-6, SPPL3, SP8, INHBA, SELENOI, MED25, TRIM37, ATRX, GSTM1, ANKRD11, ABCA1, VCL, PVR, RIPK3, CHL1, ZEB2, FZD1, CEP120, MKS1, NNMT, HSP90AA1, MYL2, PTPN11, BPNT2, EIF2S3, DLX6, TSR2, WNT6, IFT80, IRF6, HDAC8, FOLR2, SMS, B4GALT7, ERCC2, RXRG, MT4, DDX59, FZD2, FREM2, FGF5, UQCC2, GART, RUNX2, TGIF1, GATA6, COL2A1, SIX1, DOCK6, SKI, WNT3A, IRF9, WNT3, PORCN, DYNC2I1, AHR, NECTIN3, MYMK, MAT1A, CYP2D6, GPC3, FOLR3, IDH1, B3GLCT, WNT9B, CHD1, RARA, CCDC6, RPS19, FLNA, NOTCH3, EOGT, FOXF2, TBX21, GATA3, SNAI2, TMCO1, RBM8A, ADH1A, LPL, ZBTB24, ESCO2, CUX2, KIFBP, SMC3, MTHFD2, CHD7, STAT3, ACTB, INTS1, DIS3L2, CTH, GNAI3, DLG1, DYNC2I2
